Paper: PMC3564682
Source: Rummagene, which extracts columns of genes from supplementary tables. Genes are given as human symbols even where the study used another organism, and not in the table's order.

Column: 1471-2156-14-3-S3.xls-Sheet1-Unnamed_1
Caption: mammalian species for which X chromosome data is available (full data in Additional file **3**)  Additional file 3Table S3. Multiple mammalian orthologues of pig PAR genes, showing Ensembl gene ids and locations for each orthologue. Species are separated by shading patterns. Some information on X and Y gametologues is included directly from Ensembl, and supplemented by information from [20,21]  Click here for file
Genes (9): SHOX, STS, NLGN4X, ANOS1, PUDP, GPR143, PNPLA4, TBL1X, SHROOM2

Column: 1471-2156-14-3-S3.xls-Sheet1-Human
Genes (11): SHROOM2, PUDP, SHOX, TBL1X, GPR143, TBL1Y, NLGN4Y, STS, NLGN4X, PNPLA4, ANOS1

Column: 1471-2156-14-3.nxml--Ensembl_ID; 1471-2156-14-3.nxml--Symbol
Caption: Genes on the human PAR**1**  Human PAR genes and their pig orthologuesPLCXD1GTPBP6PPP2R3BSHOXCRLF2CSF2RAIL3RASLC25A6ASMTLP2RY8AKAP17AASMTDHRSXZBED1CD99XG
Genes (16): PLCXD1, SHOX, CSF2RA, P2RY8, DHRSX, ASMT, SLC25A6, GTPBP6, AKAP17A, IL3RA, CRLF2, CD99, PPP2R3B, ASMTL, ZBED1, XG
